Paper: PMC8050903
Source: Rummagene, which extracts columns of genes from supplementary tables. Genes are given as human symbols even where the study used another organism, and not in the table's order.

Column: 13046_2021_1939_MOESM1_ESM.xlsx-Sheet1-Primer
Caption: kit (Qiagen, Tokyo, Japan) and the CFX96 Real-Time PCR System (Bio-Rad Laboratories, Hercules, CA). **1**  Additional file 1: Supplementary Table S1. Primers and their sequences used for qRT-PCR
Genes (13): CCN2, CD36, COL1A1, COL4A1, FABP4, GCLC, HMOX1, IL6, LPL, MMP2, MMP3, NQO1, VEGFA
